Paper: PMC8632042
Gene lists read by software from the paper's tables and supplementary files (Rummagene). Names were converted to human gene symbols, whatever the organism studied; row order is not kept.

Column: Table_1.docx-0-ACE
Caption: included in the clinical panel (targeted gene sequencing) in this cohort are presented in **Supplementary Table 1**  Click here for additional data file
Genes (32): ACTN4 ADAMTS13 AGT AGTR1 AGXT AHI1 ALG1 ALMS1 AMH ANKS6 ANLN APOA1 APOE APOL1 APRT AQP2 ARHGAP24 ARHGDIA ARL6 ATP6V0A4 ATP6V1B1 AVPR2 B2M B9D1 B9D2 BBS1 BBS10 BBS12 BBS2 BBS4 BBS5 BBS7

Column: Table_1.docx-0-BBS9
Caption: included in the clinical panel (targeted gene sequencing) in this cohort are presented in **Supplementary Table 1**  Click here for additional data file
Genes (32): BMP4 BMP7 BSND C1QA C1QB C1QC C3 CA2 CASR CBS CC2D2A CD151 CD2AP CD46 CDC5L CEP164 CEP290 CEP41 CFB CFH CFHR5 CFI CHD1L CLCN5 CLCNKA CLCNKB CLDN16 CLDN19 CNNM2 COL4A3 COL4A4 COL4A5

Column: Table_1.docx-0-COQ2
Caption: included in the clinical panel (targeted gene sequencing) in this cohort are presented in **Supplementary Table 1**  Click here for additional data file
Genes (31): COQ6 COQ8A COQ8B COQ9 CRB2 CSPP1 CTBP1 CTNS CUBN CUL3 CYP27B1 CYP2R1 DGKE DIS3L2 DMP1 DSTYK DYNC2H1 EGF EMP2 ENPP1 EYA1 FAT1 FGA FGF12 FGF18 FGF20 FGF23 FGFR1 FLG FN1 FRAS1

Column: Table_1.docx-0-FXYD2
Caption: included in the clinical panel (targeted gene sequencing) in this cohort are presented in **Supplementary Table 1**  Click here for additional data file
Genes (31): ANOS1 GATA3 GDNF GLA GLIS2 GPC3 GRHPR GRIP1 HNF1B HOGA1 HPSE2 IFT122 IFT140 IFT172 IFT43 IFT80 INF2 INPP5E INVS IQCB1 ITGA3 ITGA8 ITGB4 KANK1 KANK2 KANK4 KCNA1 KCNJ1 KCNJ10 KLHL3 LAMA3

Column: Table_1.docx-0-LAMB3
Caption: included in the clinical panel (targeted gene sequencing) in this cohort are presented in **Supplementary Table 1**  Click here for additional data file
Genes (32): LAMC2 LMBRD1 LMX1B LRIG2 LYZ LZTFL1 MAPK11 MEFV MKKS MKS1 MMAA MMAB MMACHC MMADHC MME MMUT MTHFR MTRR MUC1 MYH9 MYO1E NEIL1 NEK1 NEK8 NPHP1 NPHP3 NPHP4 NPHS1 NPHS2 NUP107 NUP205 NUP93

Column: Table_1.docx-0-OCRL
Caption: included in the clinical panel (targeted gene sequencing) in this cohort are presented in **Supplementary Table 1**  Click here for additional data file
Genes (31): OFD1 PAX2 PDE6D PDGFRA PDSS1 PDSS2 PEX1 PHEX PKD1 PKD2 PKHD1 PLA2R1 PLCE1 PMM2 PTPRO REN RET ROBO2 RPGRIP1L SALL1 SARS2 SCARB2 SCNN1A SCNN1B SCNN1G SDCCAG8 SIX1 SIX2 SIX5 SLC12A1 SLC12A3

Column: Table_1.docx-0-SLC1A1
Caption: included in the clinical panel (targeted gene sequencing) in this cohort are presented in **Supplementary Table 1**  Click here for additional data file
Genes (32): SLC22A12 SLC2A2 SLC2A9 SLC34A1 SLC34A3 SLC35A2 SLC36A2 SLC3A1 SLC4A1 SLC4A4 SLC5A2 SLC7A7 SLC7A9 SMARCAL1 SOX17 TCTN2 TCTN3 THBD THSD7A TMEM138 TMEM216 TMEM231 TMEM237 TMEM67 TNXB TRAP1 TRIM32 TRPC6 TRPM6 TSC2 TTC21B TTC8

Column: Table_1.docx-0-UMOD
Caption: included in the clinical panel (targeted gene sequencing) in this cohort are presented in **Supplementary Table 1**  Click here for additional data file
Genes (17): DYNC2I1 DYNC2I2 UPK3A VDR WAS WDPCP WDR19 WDR35 WDR73 WNK1 WNK4 WNT4 WT1 XDH XPO5 ZMPSTE24 ZNF423
